Paper: PMC12048127
Source: Rummagene, which extracts columns of genes from supplementary tables. Genes are given as human symbols even where the study used another organism, and not in the table's order.

Column: TCMJ-37-181.nxml-Supplementary_Table_5-Candidate_gene; TCMJ-37-181.nxml-Supplementary_Table_6-Candidate_gene
Genes (38): ABCA1, ABCA6, ABO, ACVR1C, APOB, C1orf146, CELSR2, CFH, CYP7A1, DOCK7, EEIG1, ERGIC3, GPAM, HLA-A, HMGCR, IFT46, KPNB1, LIPG, LITAF, LPA, MACO1, N4BP2L1, NR1H4, OIT3, PCSK9, PGAP6, PKN3, PLEKHH2, PMFBP1, RPL6, RPS11, RRBP1, SLC10A1, SLC39A9, SNX10, TIMD4, TRPS1, ZPR1
